Paper: PMC12318081
Source: Rummagene, which extracts columns of genes from supplementary tables. Genes are given as human symbols even where the study used another organism, and not in the table's order.

Column: 41420_2025_2637_MOESM4_ESM.xlsx-Supplementary_Table_1-Symbol; 41420_2025_2637_MOESM4_ESM.xlsx-Heatmap-Unnamed_0
Genes (47): ALG10 CALML4 CCDC74A CCDC74B CDON CHID1 CLCF1 CPNE3 CREBRF DKK3 DNAJC27 EZH1 FBXL12 FBXL2 FJX1 FMN1 GRIA4 GYPB HEATR5B HSD17B11 HSPA1A IFT172 KCNB1 KIAA1328 KLRG1 LCORL LIMCH1 MAP1LC3B MARCHF3 MCM4 MTBP NSDHL PANK3 PHF3 POLK POP1 RAB5IF RNF213 SEPTIN4 SRR STMN2 TAS2R3 TMOD2 TOMM40 TRDMT1 USH1C VDAC1

Column: 41420_2025_2637_MOESM5_ESM.xlsx-Supplementary_Table_2-SYMBOL
Genes (56): ABCA12 ABCC3 ADGRE5 ALDOC ANK3 ATOH8 ATR ATXN7L1 CCDC169-SOHLH2 CCNE2 CEMIP CLDN1 COL6A6 CYP3A5 DOCK2 DRAM2 DYNC2LI1 EGLN3 FOSL1 GPRC5A GSTM3 HPGD ID1 JCAD KIF26B KITLG KRABD2 KRT18 LHPP LUZP2 MSH5 MYBL2 PAPPA PCBP3 PCLO PDCD4 PEX1 PPP3CB PYGM REPS2 RING1 SCARA3 SDC1 SEMA5A SERPINE1 SH2B3 SLC20A1 SLC50A1 SLC7A11 SNAI2 ST8SIA4 TCP11L2 TMEM141 TRAPPC12 TSPAN31 TXNIP
